Paper: PMC11607887
Source: Rummagene, which extracts columns of genes from supplementary tables. Genes are given as human symbols even where the study used another organism, and not in the table's order.

Column: TJP-602-6509-s001.xlsx-Fig_3B-CycID
Genes (6): COL1A1, NR1D1, COL1A2, COL5A1, GAPDH, CRY1

Column: TJP-602-6509-s004.xlsx-Samples-Subject
Genes (5): RPS19, RPS25, RPS21, RPS23, FAU
